Paper: PMC8895522
Source: Rummagene, which extracts columns of genes from supplementary tables. Genes are given as human symbols even where the study used another organism, and not in the table's order.

Column: 40246_2022_381_MOESM14_ESM.xlsx-Feuil1-Supplemental_Table_14_druggable_genes_based_on_DGIdb
Caption: MAP3K11, CDC25A, ARRB1, KCNH2, ATP1B1, PDGFD, IPO9, GGCX, DAGLB, CETP, DHX36, CAMK1D (Additional file **14**)  Additional file 14. Supplemental Table 14: druggable genes based on DGIdb
Genes (13): ARRB1, ATP1B1, CAMK1D, CDC25A, CETP, CTSK, DAGLB, DHX36, GGCX, IPO9, KCNH2, MAP3K11, PDGFD

Column: 40246_2022_381_MOESM12_ESM.xlsx-Feuil1-Supplemental_Table_12_sensitivity_analysis_of_causal_vascular_genes_for_CAD
Caption: MR, we found that 29 genes (MFGE8, CAMK1D, CTSK, JCAD, CDH13, EIF2B2, MAP3K11, FGD6, RNF**12**)  Additional file 12. Supplemental Table 12: sensitivity analysis of causal vascular genes for CAD
Genes (29): ANKDD1A, ARHGAP42, ARRB1, ATP1B1, BEND6, BMP1, CAMK1D, CCDC181, CDC25A, CDH13, CTSH, CTSK, DMPK, EIF2B2, FGD6, HHIPL1, HSD17B12, JCAD, KCNH2, MAP3K11, MFGE8, MRAS, MRPL35, NME7, NPHP3, RNF123, SFMBT1, TRIP4, ZEB2

Column: 40246_2022_381_MOESM5_ESM.xlsx-Feuil1-Supplemental_Table_5_SNP-enhancer-promoter_loop_pairs
Caption: looping in H3K27ac-HiChIP in HCASMC, we identified lead and individual significant SNPs (PGWAS < **5**)  Additional file 5. Supplemental Table 5: SNP-enhancer-promoter loop pairs
Genes (221): ABCB8, ACAD10, ACTMAP, ACTR3C, AGAP3, AGPAT4, AIDA, AIMP2, AKNAD1, AMIGO1, APEH, APOC1, APOC2, APOE, ARIH2, ARRB1, ATG4D, ATG9B, ATP2B1, ATP5PO, ATXN2, B3GNT8, B9D2, BCKDHA, BCL3, BLOC1S3, BRAP, BROX, BSND, BUD13, C12orf43, C19orf38, C2orf68, C3orf62, CAPG, CCDC174, CCDC71, CDC37, CDK5, CDKN2B, CDKN2D, CELSR2, CELSR3, CEP95, CERS2, CFAP276, CIC, CIMIP7, CKS1B, CLASRP, CLCC1, COLGALT1, CYB561D1, DAG1, DAGLB, DDX5, DMAC2, DNAJC7, DNALI1, DNTTIP1, DPH1, DYNLRB1, EDEM2, EIF2AK1, ELAPOR1, ELMOD3, ELP6, EMSY, ERICH4, ERP29, EXOC3L2, EXOSC5, FAM220A, FCHO1, FHL3, FKBP5, FKBP8, FURIN, GBGT1, GEMIN7, GGCX, GIPR, GLI1, GNAI3, GPSM2, GTPBP2, HDDC3, HECTD4, HNRNPM, HNRNPUL1, HOXB9, ICAM4, ICAM5, IGF2BP1, IGF2R, IL6R, ILF3, IP6K2, KAT5, KCNH2, KDELR2, KEAP1, KRI1, KXD1, LAMB2, LDLR, LRRC61, MAD2L1BP, MAP3K11, MAP3K4, MAP4, MAPKAPK5, MARK4, MAT2A, MEAF6, MIA3, MNT, MOGAT2, MRPL18, MTF1, MYBPHL, NAA25, NCK1, NCKIPSD, NCOA6, NECTIN2, NICN1, NME6, NOA1, NUMBL, OAZ2, P2RX4, P4HTM, PCNX3, PCSK9, PDE4A, PGLS, PIF1, PLTP, PLXNB1, PMS2, POLG2, POLR1G, POLR2B, PPP1R13L, PPP1R37, PRKAR2A, PRPF38B, PSMA5, PSRC1, QARS1, QTMAN, R3HDM2, RAB11B, RAB5C, RAC1, RAI1, RALGDS, RELB, REST, RETSAT, REX1BD, RHOA, RNF10, RPEL1, RPL18A, RPS10, RPS10-NUDT3, RTN4RL1, SARS1, SFR1, SGSM2, SH2B3, SH2D6, SHC1, SIPA1, SLC26A6, SLC35G2, SLC44A2, SLC4A2, SMARCA4, SMARCC1, SNIP1, SNRPA, SORT1, SPDEF, SPPL3, SREBF1, STAG1, STAT5B, SURF6, TAF13, TAF1A, TCP1, TCTA, TGFB1, TGOLN2, TMED1, TMEM116, TMEM167B, TMEM91, TMUB1, TRAPPC6A, TRIB1, TRPC4AP, TSR1, TYK2, UNC45A, USP19, USP4, UTP11, UVRAG, VAMP5, VAMP8, VEGFA, WDR47, WDR81, WFDC3, ZC3H12A, ZNF296, ZNF76

Column: 40246_2022_381_MOESM6_ESM.xlsx-Feuil1-Supplemental_Table_6_SNP-eQTL_gene_pairs; 40246_2022_381_MOESM6_ESM.xlsx-Feuil1-Unnamed_1
Caption: significant SNPs were mapped to eQTLs of the aorta in GTEx v8. In total, 15,51**6**  Additional file 6. Supplemental Table 6: SNP-eQTL gene pairs
Genes (199): A4GNT, ABHD2, ADAMTS7, AIDA, ALDH2, ALKBH5, AMIGO1, AMT, ANKDD1A, ANKS1A, APEH, ARHGAP42, ARHGEF26, ARL3, ARLN, ARNT, AS3MT, ATIC, ATP1B1, ATP2B1, ATPAF2, ATXN7L2, AXL, B3GNT8, BAG2, BCAR1, BCKDHA, BEND6, BLTP3A, BMP1, BORCS7, BROX, C12orf43, C3orf62, CALHM2, CAMK1D, CAMSAP2, CARF, CCDC158, CCDC181, CD28, CDC123, CDC25A, CDH13, CELSR2, CERS2, CETP, CHRNA5, CLSTN3, CMTR2, COL6A3, CSPG5, CTRB1, CTSH, CTSK, CTSS, DAG1, DAGLB, DALRD3, DDX59, DHODH, DHX36, DHX58, DMPK, DMWD, DNAJC13, DPH1, DRG2, EDEM2, EDNRA, EFCAB5, EIF2B2, EML1, ESYT3, EXOSC5, F7, FAM117B, FCHO1, FES, FGD6, FHL3, FIGN, FNDC1, FURIN, GGCX, GGT7, GNGT2, GOLPH3L, GUCY1A1, GUCY1B1, HAPLN3, HECTD4, HHIPL1, HSD17B12, ICA1L, IFI27L2, IHO1, IL6R, ILRUN, INKA1, INPP5B, IPO9, JCAD, KANK2, KCNE2, LIPA, LMOD1, LPIN3, LTBP2, MAN2A2, MAP1LC3A, MAP3K11, MAPKAPK5, MAT2A, MFGE8, MIA3, MORF4L1, MRAS, MRPL35, MRPS25, MRPS6, MTAP, MYH7B, N4BP2L2, NBEAL1, NCKIPSD, NDUFAF3, NECTIN2, NEK9, NEMP1, NICN1, NME6, NME7, NPHP3, NR2C1, P4HTM, PCCB, PDE5A, PDGFD, PHACTR1, PHYHIP, PLTP, POC1B, POP5, PROCR, PSRC1, RAB23, RASSF4, RBM6, REST, RNASEH2C, RNF123, RPRML, RPS6KL1, SEC61A2, SEMA5A, SEMA6C, SF3A3, SFMBT1, SH3RF1, SLC22A1, SLC22A3, SLC2A12, SLC35G2, SLC5A3, SLK, SNF8, SNRPC, SNX27, SPC24, SPG21, SPPL3, SREBF1, SRR, SWAP70, SYPL2, TAF1A, TCF21, TCTA, TEAD3, TIPARP, TMEM116, TMEM59, TOM1L2, TP53I13, TP53INP2, TRIP4, TSPAN14, TVP23B, TWIST1, USP39, UTP11, VAMP5, WDR6, WFDC3, ZBTB7C, ZEB2, ZNF589, ZNF652

Column: 40246_2022_381_MOESM6_ESM.xlsx-Feuil1-Unnamed_8
Caption: significant SNPs were mapped to eQTLs of the aorta in GTEx v8. In total, 15,51**6**  Additional file 6. Supplemental Table 6: SNP-eQTL gene pairs
Genes (200): A4GNT, ABHD2, ADAMTS7, AIDA, ALDH2, ALKBH5, AMIGO1, AMT, ANKDD1A, ANKS1A, APEH, ARHGAP42, ARHGEF26, ARL3, ARLN, ARNT, AS3MT, ATIC, ATP1B1, ATP2B1, ATPAF2, ATXN7L2, AXL, B3GNT8, BAG2, BCAR1, BCKDHA, BEND6, BLTP3A, BMP1, BORCS7, BROX, C12orf43, C3orf62, CALHM2, CAMK1D, CAMSAP2, CARF, CCDC158, CCDC181, CD28, CDC123, CDC25A, CDH13, CELSR2, CERS2, CETP, CHRNA5, CLSTN3, CMTR2, COL6A3, CSPG5, CTRB1, CTSH, CTSK, CTSS, DAG1, DAGLB, DALRD3, DDX59, DHODH, DHX36, DHX58, DMPK, DMWD, DNAJC13, DPH1, DRG2, EDEM2, EDNRA, EFCAB5, EIF2B2, EML1, ESYT3, EXOSC5, F7, FAM117B, FCHO1, FES, FGD6, FHL3, FIGN, FNDC1, FNDC3A, FURIN, GGCX, GGT7, GNGT2, GOLPH3L, GUCY1A1, GUCY1B1, HAPLN3, HECTD4, HHIPL1, HSD17B12, ICA1L, IFI27L2, IHO1, IL6R, ILRUN, INKA1, INPP5B, IPO9, JCAD, KANK2, KCNE2, LIPA, LMOD1, LPIN3, LTBP2, MAN2A2, MAP1LC3A, MAP3K11, MAPKAPK5, MAT2A, MFGE8, MIA3, MORF4L1, MRAS, MRPL35, MRPS25, MRPS6, MTAP, MYH7B, N4BP2L2, NBEAL1, NCKIPSD, NDUFAF3, NECTIN2, NEK9, NEMP1, NICN1, NME6, NME7, NPHP3, NR2C1, P4HTM, PCCB, PDE5A, PDGFD, PHACTR1, PHYHIP, PLTP, POC1B, POP5, PROCR, PSRC1, RAB23, RASSF4, RBM6, REST, RNASEH2C, RNF123, RPRML, RPS6KL1, SEC61A2, SEMA5A, SEMA6C, SF3A3, SFMBT1, SH3RF1, SLC22A1, SLC22A3, SLC2A12, SLC35G2, SLC5A3, SLK, SNF8, SNRPC, SNX27, SPC24, SPG21, SPPL3, SREBF1, SRR, SWAP70, SYPL2, TAF1A, TCF21, TCTA, TEAD3, TIPARP, TMEM116, TMEM59, TOM1L2, TP53I13, TP53INP2, TRIP4, TSPAN14, TVP23B, TWIST1, USP39, UTP11, VAMP5, WDR6, WFDC3, ZBTB7C, ZEB2, ZNF589, ZNF652

Column: 40246_2022_381_MOESM9_ESM.xlsx-Feuil1-Supplemental_Table_9_Mendelian_randomization_of_3D_and_eQTL_mapped_genes
Caption: CCDC181, AGPAT4, RNF123, ANKDD1A, BEND6, CTSH, NPHP3, PIF1, ALKBH5, MEAF6 (Fig. 3) (Additional file **9**)  Additional file 9. Supplemental Table 9: Mendelian randomization of 3D and eQTL mapped genes
Genes (32): AGPAT4, ALKBH5, ANKDD1A, ARRB1, ATP1B1, BEND6, BMP1, CAMK1D, CCDC181, CDC25A, CDH13, CTSH, CTSK, DMPK, EIF2B2, FGD6, HHIPL1, HSD17B12, JCAD, KCNH2, MAP3K11, MEAF6, MFGE8, MRAS, MRPL35, NME7, NPHP3, PIF1, RNF123, SFMBT1, TRIP4, ZEB2

Column: 40246_2022_381_MOESM9_ESM.xlsx-Feuil1-Unnamed_1
Genes (33): AGPAT4, ALKBH5, ANKDD1A, ARHGAP42, ARRB1, ATP1B1, BEND6, BMP1, CAMK1D, CCDC181, CDC25A, CDH13, CTSH, CTSK, DMPK, EIF2B2, FGD6, HHIPL1, HSD17B12, JCAD, KCNH2, MAP3K11, MEAF6, MFGE8, MRAS, MRPL35, NME7, NPHP3, PIF1, RNF123, SFMBT1, TRIP4, ZEB2

Column: 40246_2022_381_MOESM7_ESM.xlsx-Feuil1-Supplemental_Table_7_Genetic_colocalization_with_CAD
Caption: CAMK1D, ARHGAP42, DAGLB, DMWD, CETP, MORF4L1, JCAD, MFGE8, HAPLN3, HHIPL1, DHX36, B3GNT8, BMP1, LMOD1, FAM11**7**  Additional file 7. Supplemental Table 7: Genetic colocalization with CAD
Genes (34): ARHGAP42, ATP2B1, B3GNT8, BMP1, CAMK1D, CDH13, CETP, DAGLB, DHX36, DMPK, DMWD, EIF2B2, EXOSC5, FAM117B, FHL3, GGCX, HAPLN3, HHIPL1, IPO9, JCAD, LMOD1, MAT2A, MFGE8, MIA3, MORF4L1, N4BP2L2, PDGFD, PHACTR1, SEMA5A, SYPL2, TCF21, TWIST1, UTP11, ZEB2

Column: 40246_2022_381_MOESM11_ESM.xlsx-Feuil1-Supplemental_Table_11_potential_causal_vascular_genes_for_CAD
Caption: considered as causally associated with CAD (MRAS, HHIPL1, CDH13, JCAD, MFGE8, BMP1, FGD6, CTSK, MAP3K**11**)  Additional file 11. Supplemental Table 11: potential causal vascular genes for CAD
Genes (57): AGPAT4, ALKBH5, ANKDD1A, ARHGAP42, ARRB1, ATP1B1, ATP2B1, B3GNT8, BEND6, BMP1, CAMK1D, CCDC181, CDC25A, CDH13, CETP, CTSH, CTSK, DAGLB, DHX36, DMPK, DMWD, EIF2B2, EXOSC5, FAM117B, FGD6, FHL3, GGCX, HAPLN3, HHIPL1, HSD17B12, IPO9, JCAD, KCNH2, LMOD1, MAP3K11, MAT2A, MEAF6, MFGE8, MIA3, MORF4L1, MRAS, MRPL35, N4BP2L2, NME7, NPHP3, PDGFD, PHACTR1, PIF1, RNF123, SEMA5A, SFMBT1, SYPL2, TCF21, TRIP4, TWIST1, UTP11, ZEB2
